Paper: PMC9036134 (part 18 of 32)
Gene lists read by software from the paper's tables and supplementary files (Rummagene). Names were converted to human gene symbols, whatever the organism studied; row order is not kept.

Column: mmc6.xlsx-TableS5-Unnamed_416
Caption: with increased granularity. We performed MEGENA on the transcriptomic data corresponding to each sex (**Tables S5**)  Table S5. Female ferrets: MEGENA network module composition, related to Figure 4
Genes (9): BAG3, BAK1, CAPG, NLRC5, NTAN1, RAB29, SAMHD1, WARS1, ZNRF3

Column: mmc6.xlsx-TableS5-Unnamed_417
Caption: with increased granularity. We performed MEGENA on the transcriptomic data corresponding to each sex (**Tables S5**)  Table S5. Female ferrets: MEGENA network module composition, related to Figure 4
Genes (15): ANKRD22, ANPEP, DDB2, DDX60, ETV7, FUT4, GPR33, HDAC3, LMTK1, MAMLD1, NEDD4, RASL11A, RPS6KA5, SLC25A48, TMEM71

Column: mmc6.xlsx-TableS5-Unnamed_418
Caption: with increased granularity. We performed MEGENA on the transcriptomic data corresponding to each sex (**Tables S5**)  Table S5. Female ferrets: MEGENA network module composition, related to Figure 4
Genes (63): AP3S2, ATAD1, CASTOR1, CASZ1, CCDC40, CGAS, CMPK2, CMYA5, DCBLD2, DPEP1, DTNBP1, DTX3L, DUSP5, DYM, EIF2AK2, FAM184A, FCHSD2, GANC, GPBP1L1, HERC5, HEXD, IDO1, IFI44, IFI44L, IFIH1, IFIT5, IRF2, IST1, KCNJ11, LARGE1, LY6G5C, MOV10, MPPE1, MS4A7, NMI, OAS1, PARP12, PIK3AP1, PKD1L3, PRPF3, RGS11, SHFL, SLC22A7, ST8SIA6, STAT1, STAT5A, STEEP1, STOML1, SYNJ2BP, TBC1D16, TDRD7, TMED8, TNFAIP6, TNIP3, TRIM44, TTC9C, VMA22, VWA5B2, YAF2, ZCCHC2, ZNF512B, ZNF597, ZNRF1

Column: mmc6.xlsx-TableS5-Unnamed_419
Caption: with increased granularity. We performed MEGENA on the transcriptomic data corresponding to each sex (**Tables S5**)  Table S5. Female ferrets: MEGENA network module composition, related to Figure 4
Genes (42): ARHGAP26, ARID5A, C4orf36, CCND3, CCNY, CFLAR, CILK1, CYTH4, ECPAS, FMNL2, FYB1, GNB4, HNRNPF, HSF4, IL13RA1, IL22RA1, IRF2BP2, IRF5, LIN7A, MUC1, MYD88, NISCH, NUDT9, OSBP2, PCNX1, PEX11A, PGM1, PORCN, RAB7A, RASGEF1A, SELL, SETD6, SIDT2, SLC10A6, SLC71A1, SRGAP2, STAT3, SUOX, TBC1D1, TNFSF15, TREX1, TRIB1

Column: mmc6.xlsx-TableS5-Unnamed_420
Caption: with increased granularity. We performed MEGENA on the transcriptomic data corresponding to each sex (**Tables S5**)  Table S5. Female ferrets: MEGENA network module composition, related to Figure 4
Genes (14): ASCC3, ATP10A, CCDC134, CTSO, DDX24, ERAP1, ERAP2, IGSF3, KPNA4, NUP153, PSEN2, TDRD3, TOR1B, VAV3

Column: mmc6.xlsx-TableS5-Unnamed_421
Caption: with increased granularity. We performed MEGENA on the transcriptomic data corresponding to each sex (**Tables S5**)  Table S5. Female ferrets: MEGENA network module composition, related to Figure 4
Genes (78): ADD3, ALOX12, AP3B1, ASH2L, ATP13A1, B3GNT4, BATF3, BBS7, BCAP31, BIRC3, BMAL2, BOK, CALCOCO2, CD14, CD81, CLINT1, COX6A2, CSRNP1, CTBS, CTSB, CYB5R1, DLGAP4, DNAJB12, EFNB2, FAIM, GRIPAP1, HACL1, HAT1, HELLS, IER3, IKZF4, IL27, IL2RA, ITGB3BP, KCMF1, KLF3, KLHL25, LAMP1, LPXN, LRRC42, LRRC59, LTC4S, MACIR, MLC1, NCSTN, NR2C1, PIM1, PLOD3, RAVER1, RERE, RHOD, SCARB2, SERINC3, SLC15A3, SLC25A37, SLC35F6, SNAP29, SPEF1, STRIP2, TAPBP, TAPBPL, TASL, TCP11L2, TECR, TMBIM1, TMBIM6, TMEM140, TNFRSF14, TNIP1, TOP1, TTC21B, USP4, USP47, VASH2, WBP1L, ZFP36, ZNF182, ZNF354A

Column: mmc6.xlsx-TableS5-Unnamed_422
Caption: with increased granularity. We performed MEGENA on the transcriptomic data corresponding to each sex (**Tables S5**)  Table S5. Female ferrets: MEGENA network module composition, related to Figure 4
Genes (11): ADIPOR2, ARSB, DOCK7, EIF2B4, GORASP2, GPR31, LDLRAP1, P2RY6, SOAT1, TFEC, TMEM273

Column: mmc6.xlsx-TableS5-Unnamed_423
Caption: with increased granularity. We performed MEGENA on the transcriptomic data corresponding to each sex (**Tables S5**)  Table S5. Female ferrets: MEGENA network module composition, related to Figure 4
Genes (24): ANO8, AOAH, BCL2L14, CXCL10, CXCL11, CXCL9, CYSLTR1, EPB41L3, HSD17B4, KIF1A, L1CAM, LAP3, MAP2K6, MIDEAS, MSR1, PIGT, PLCB3, RIC3, RUFY3, SDHC, SPART, STING1, TACC2, TXN2

Column: mmc6.xlsx-TableS5-Unnamed_424
Caption: with increased granularity. We performed MEGENA on the transcriptomic data corresponding to each sex (**Tables S5**)  Table S5. Female ferrets: MEGENA network module composition, related to Figure 4
Genes (35): C3orf18, CHMP6, COPZ2, DGKH, ECSIT, FAM20B, FNIP2, GPC2, ITGA4, ITPKA, LAMP2, LAS1L, LIN7B, LSG1, NFE2L2, NOP9, NPTN, NTHL1, PIK3R6, PJA2, PPT1, PRADC1, PSTK, RAB32, RAB9A, REEP5, RNFT2, SEMA3C, SNX22, STAU1, STK3, TLN2, UGP2, VMP1, ZBTB48

Column: mmc6.xlsx-TableS5-Unnamed_425
Caption: with increased granularity. We performed MEGENA on the transcriptomic data corresponding to each sex (**Tables S5**)  Table S5. Female ferrets: MEGENA network module composition, related to Figure 4
Genes (22): ARHGAP33, BCL9L, CNTF, DLG4, ERCC6, H3-3B, INPP5F, KLC2, MALT1, MED15, MKS1, MLLT6, NLRC3, NRXN2, PRSS27, SERPINE1, SLC75A1, SLC7A6, SNCB, TAF1A, TM7SF2, TRIM13

Column: mmc6.xlsx-TableS5-Unnamed_426
Caption: with increased granularity. We performed MEGENA on the transcriptomic data corresponding to each sex (**Tables S5**)  Table S5. Female ferrets: MEGENA network module composition, related to Figure 4
Genes (149): ABLIM2, ACER2, ACKR5, ACTC1, ACTG1, ADAMTS12, AKAP6, AMDHD1, APBA1, ARHGAP28, ARHGEF28, ATP7B, AVIL, BCAT2, BCL2L10, BEND7, C16orf89, CACNG6, CALD1, CAPN5, CCDC158, CCL14, CCSAP, CD109, CD36, CD9, CDH5, CHDH, CLEC1B, CLU, DCAF5, DENND1B, DENND2B, DPYS, DRG1, ECM1, EFCAB3, EGF, ENPP6, EPDR1, ESAM, F9, FAM13C, FBXO40, FHOD3, GABBR2, GCHFR, GDE1, GNAZ, GP6, GPM6B, GRID2IP, GUCY1B1, HK1, HLF, HPSE, HSD17B7, IFT20, INPP5A, IRAG1, ISCU, JAM3, KCNAB1, KCNJ5, KCNMB1, KDR, KDSR, KIF17, KRT78, LRRC8D, MAML2, MAP3K19, MAPK6, MCFD2, MEIS1, MMP19, MPL, MRPS28, MSL3, MTA3, MYL9, MYLK, NCK2, NECAB3, NPAS4, ORMDL3, P2RX1, PBX1, PDE3B, PDGFD, PEBP1, PECAM1, PHYHIPL, PLCB4, PLXNB3, PPBP, PPCDC, PRKG1, PYGM, QSOX1, RAB11B, RAMP1, RBMX2, RDH16, REEP2, REM1, REM2, RGR, RGS6, RHAG, RNF7, RUFY2, RXFP1, SDCCAG8, SEMA5A, SERPINF2, SH3BGR, SLA, SLC14A1, SLC22A16, SLC25A33, SLC67A1, SLCO2A1, SMAGP, SNCAIP, STX18, SYT16, SYTL4, TAC3, TACC1, TFPI, TGFB1I1, TIGD2, TIMM8A, TSC22D1, TSPAN9, TUBA8, UROS, USP38, USP43, VCL, VPREB3, VSIG10, VSTM2A, XPA, ZDHHC19, ZDHHC4, ZER1, ZNF512

Column: mmc6.xlsx-TableS5-Unnamed_427
Caption: with increased granularity. We performed MEGENA on the transcriptomic data corresponding to each sex (**Tables S5**)  Table S5. Female ferrets: MEGENA network module composition, related to Figure 4
Genes (28): AHI1, ARRB1, CAPN6, CFAP251, CGNL1, CLPTM1, CORIN, ETNK2, FBXO5, FHL1, GNPDA1, GP1BA, ITGA2B, MFSD2B, MPIG6B, NKD1, PTGS1, RBPMS2, RORB, SH3BGRL2, SIAE, SORT1, STPG1, SUCNR1, VWF, WBP1, WNK4, ZYX

Column: mmc6.xlsx-TableS5-Unnamed_428
Caption: with increased granularity. We performed MEGENA on the transcriptomic data corresponding to each sex (**Tables S5**)  Table S5. Female ferrets: MEGENA network module composition, related to Figure 4
Genes (18): CDKAL1, COXFA4, EDN1, FARS2, GNG11, HMGN3, IFTAP, MCMDC2, MGST3, MYL6B, MYLK4, PHF14, PIK3R4, SEC61G, SERPINI1, SVIP, TLL2, TTC27

Column: mmc6.xlsx-TableS5-Unnamed_429
Caption: with increased granularity. We performed MEGENA on the transcriptomic data corresponding to each sex (**Tables S5**)  Table S5. Female ferrets: MEGENA network module composition, related to Figure 4
Genes (109): ADAM9, ARFRP1, ATAD2, ATM, B3GNT5, B4GAT1, BANK1, BTLA, CCDC181, CCDC25, CD200, CDADC1, CDC37, CEBPG, CEP192, COIL, CTPS2, CTSH, CYP2R1, DCBLD1, DDX52, DLG1, DNAH6, DZIP3, ENPP1, EXOSC1, FAM161A, FAM81A, FBXO22, FER1L5, GPALPP1, GPR157, IFITM5, IPO11, IQCB1, KCTD3, KLHL20, LAMTOR1, LANCL1, MAP3K1, MAPKAPK3, MBD4, MCM8, MEF2C, METAP1D, MIOS, MIS18BP1, MORN3, MSH2, MTERF1, MTERF2, MYEF2, NAA16, NDC1, NFE2L3, NUP133, NUP155, OCLN, PARL, PCOLCE2, PDK1, PDSS1, PGM3, PLEKHA5, PPM1K, PPP1R12C, PPP3CB, PSAT1, PURG, RAB11FIP5, RALGAPA1, RASGRP3, RINT1, RNLS, RRAGB, S100PBP, SAAL1, SCNN1A, SEC22A, SLC15A2, SLC24A5, SMARCAD1, SNAPC3, SPATA31H1, SPICE1, SRPK1, TBC1D4, TBCB, TC2N, TECPR1, THNSL1, TMEM184B, TMEM216, TNFRSF11A, TRPM7, ULK4, UNC13C, WDR76, WRN, YARS2, ZCCHC4, ZCCHC7, ZMYM1, ZNF180, ZNF354C, ZNF436, ZNF502, ZNF639, ZNF793

Column: mmc6.xlsx-TableS5-Unnamed_430
Caption: with increased granularity. We performed MEGENA on the transcriptomic data corresponding to each sex (**Tables S5**)  Table S5. Female ferrets: MEGENA network module composition, related to Figure 4
Genes (11): C18orf54, CAPN7, CNOT2, CTDSPL2, LAPTM4B, LRGUK, PRPF40A, SKIC3, SUZ12, TASOR, TOP2B

Column: mmc6.xlsx-TableS5-Unnamed_431
Caption: with increased granularity. We performed MEGENA on the transcriptomic data corresponding to each sex (**Tables S5**)  Table S5. Female ferrets: MEGENA network module composition, related to Figure 4
Genes (27): ADAMTS1, AGER, ANAPC1, CCDC163, DAAM1, DNAAF1, ELP1, ETS1, FANCG, FTSJ1, GPR183, GSTM3, HAPLN1, LARS1, PHF19, QRICH1, REEP4, RRAS2, SEPTIN11, SLAMF1, STIL, TAC1, TNFSF8, URB1, WDPCP, ZFYVE9, ZNF345

Column: mmc6.xlsx-TableS5-Unnamed_432
Caption: with increased granularity. We performed MEGENA on the transcriptomic data corresponding to each sex (**Tables S5**)  Table S5. Female ferrets: MEGENA network module composition, related to Figure 4
Genes (47): ADPRM, C17orf75, CA5B, CA9, CDCA7L, CEMIP2, CHST10, COBL, EDA, EIF4E3, ENTPD7, EXOSC2, GPC3, GRB7, HAUS5, LRRC4, LYSMD4, MAN2A2, MAP3K14, NFATC2, NOX1, PARD6B, PDE4C, PHLPP2, POC1A, PODXL, PTCH1, RPP38, RTTN, SAMM50, SEMA4F, SEPTIN8, SLC9A9, SNX29, SNX9, TAFA3, TCFL5, TKTL1, TNXB, TSHZ3, TSPYL4, TTF2, UXS1, ZNF2, ZNF395, ZNF652, ZXDC

Column: mmc6.xlsx-TableS5-Unnamed_433
Caption: with increased granularity. We performed MEGENA on the transcriptomic data corresponding to each sex (**Tables S5**)  Table S5. Female ferrets: MEGENA network module composition, related to Figure 4
Genes (12): BACH2, CAMK2A, CEP41, IKZF3, NAPEPLD, PRICKLE1, RALGPS2, SCAF8, SLC16A1, SNX30, SP4, YLPM1

Column: mmc6.xlsx-TableS5-Unnamed_434
Caption: with increased granularity. We performed MEGENA on the transcriptomic data corresponding to each sex (**Tables S5**)  Table S5. Female ferrets: MEGENA network module composition, related to Figure 4
Genes (16): AQR, ARHGAP35, C2CD3, CEP97, DHX9, FIP1L1, LONRF2, MAP4K5, MAP7D3, PFN2, SLC38A1, ST6GAL1, TANC2, TMEM245, TST, ZYG11B

Column: mmc6.xlsx-TableS5-Unnamed_435
Caption: with increased granularity. We performed MEGENA on the transcriptomic data corresponding to each sex (**Tables S5**)  Table S5. Female ferrets: MEGENA network module composition, related to Figure 4
Genes (14): APBB3, B3GAT2, CCDC14, CEP68, CPT1A, HAAO, PAWR, PDK4, SLC25A20, TLK1, TMED10, TRAF5, VPS52, ZNF75A

Column: mmc6.xlsx-TableS5-Unnamed_436
Caption: with increased granularity. We performed MEGENA on the transcriptomic data corresponding to each sex (**Tables S5**)  Table S5. Female ferrets: MEGENA network module composition, related to Figure 4
Genes (15): ACACA, ARID5B, KAT7, NBAS, POGZ, POLR3B, PRPF8, SLC7A1, SPAG8, SPECC1L, TMEM43, WSCD2, ZMYND8, ZNF438, ZNF606

Column: mmc6.xlsx-TableS5-Unnamed_437
Caption: with increased granularity. We performed MEGENA on the transcriptomic data corresponding to each sex (**Tables S5**)  Table S5. Female ferrets: MEGENA network module composition, related to Figure 4
Genes (14): DAPL1, ESM1, HOOK1, KRABD4, MRPS9, NUP107, PDCD4, PRDX4, RBL1, SLC20A1, SLC6A13, SNRPA1, STK39, TMEM17

Column: mmc6.xlsx-TableS5-Unnamed_438
Caption: with increased granularity. We performed MEGENA on the transcriptomic data corresponding to each sex (**Tables S5**)  Table S5. Female ferrets: MEGENA network module composition, related to Figure 4
Genes (83): ACRV1, AQP11, AR, ARFIP2, ARHGEF4, AXIN2, BMPR1A, BPIFC, BTBD3, CASP2, CC2D2A, CCDC149, CCR7, CD2, CD247, CD28, CD3D, CD40LG, CD6, CD8B, CERK, CRYBG2, DDR1, DPH3, EFR3B, ERICH1, ESR2, FARP2, FEN1, FST, GALE, GNB1L, GPC1, GRAMD2B, HARBI1, HASPIN, IL7R, KCNQ4, LCK, LDLR, LIN9, LSS, MTHFD1L, NAB2, NAV2, NCALD, NCOR2, NUGGC, OTUB2, PCED1B, PDCD7, PDP2, PLXND1, PMFBP1, POLE, POMGNT1, POMK, PRSS22, RCAN3, RGS12, RPA1, SCLY, SFXN3, SHROOM1, SKAP1, SLC22A17, SPSB1, SRPRB, STAMBPL1, SYNPO, TCF19, TCF7, TESPA1, TNFRSF25, TOMM34, TRAF4, TRIB2, UBASH3A, ZBTB32, ZNF550, ZNF667, ZNF677, ZNF683

Column: mmc6.xlsx-TableS5-Unnamed_439
Caption: with increased granularity. We performed MEGENA on the transcriptomic data corresponding to each sex (**Tables S5**)  Table S5. Female ferrets: MEGENA network module composition, related to Figure 4
Genes (8): ARHGAP20, CSGALNACT1, PAFAH1B3, PLAGL1, PVRIG, SLC27A5, SMAD7, WDR7

Column: mmc6.xlsx-TableS5-Unnamed_440
Caption: with increased granularity. We performed MEGENA on the transcriptomic data corresponding to each sex (**Tables S5**)  Table S5. Female ferrets: MEGENA network module composition, related to Figure 4
Genes (20): ADCY5, ALPK2, ARHGEF5, ARL4C, BAG5, CD4, CD99, CTSF, DHCR24, DOCK6, GBGT1, HYAL2, KCTD10, LRRC23, LURAP1, PIANP, PTPRF, RILPL1, SLC35F2, UBL7

Column: mmc6.xlsx-TableS5-Unnamed_441
Caption: with increased granularity. We performed MEGENA on the transcriptomic data corresponding to each sex (**Tables S5**)  Table S5. Female ferrets: MEGENA network module composition, related to Figure 4
Genes (22): ABAT, CAMK4, CLIP4, CYP4V2, DNAJC9, ENO2, F2R, HINT3, JAKMIP2, KIAA1328, LAX1, LEF1, PARD3, PATJ, PDE4D, PHF20, PNMA8A, STRA6, SUV39H1, THOC3, TMEM123, ZNF507

Column: mmc6.xlsx-TableS5-Unnamed_442
Caption: with increased granularity. We performed MEGENA on the transcriptomic data corresponding to each sex (**Tables S5**)  Table S5. Female ferrets: MEGENA network module composition, related to Figure 4
Genes (12): ADAMTS6, DENND5B, DNAL1, FGD2, HEMK2, KCNQ5, LAMP3, MRPL52, PLEKHA2, SETD2, ZBTB10, ZNF318

Column: mmc6.xlsx-TableS5-Unnamed_443
Caption: with increased granularity. We performed MEGENA on the transcriptomic data corresponding to each sex (**Tables S5**)  Table S5. Female ferrets: MEGENA network module composition, related to Figure 4
Genes (18): BCL7A, CALML6, CARMIL3, CELSR1, ECE2, KCTD1, KCTD15, LIMD1, LMO4, MRGPRF, MS4A10, PDE7B, RAPGEF5, SUPT3H, TCTA, TMEM255B, TP53I11, ZNF280B

Column: mmc6.xlsx-TableS5-Unnamed_444
Caption: with increased granularity. We performed MEGENA on the transcriptomic data corresponding to each sex (**Tables S5**)  Table S5. Female ferrets: MEGENA network module composition, related to Figure 4
Genes (35): ABCA1, CEP63, CERT1, DCUN1D2, GPR107, HMGCR, IFNAR2, KIAA1191, KIF1B, KIF24, MCU, MEGF9, MTF1, MXD1, NEK1, NOTCH2, PAAF1, PANK3, PPM1J, RNF24, RSPRY1, RUNX2, SMCR8, SNX27, SSH2, TGOLN2, TIMM17B, TOP3A, TRAF6, TUFT1, UBQLN1, XRCC2, YRDC, ZNF217, ZNF274

Column: mmc6.xlsx-TableS5-Unnamed_445
Caption: with increased granularity. We performed MEGENA on the transcriptomic data corresponding to each sex (**Tables S5**)  Table S5. Female ferrets: MEGENA network module composition, related to Figure 4
Genes (19): ALKBH3, ATP6V0A1, CPEB4, DCTN4, ESD, FAM199X, FHAD1, GCNT2, IL1RAP, KATNAL1, KIAA0232, LY6G6C, PDCD6IP, PICK1, R3HCC1, SNX19, TMEM106A, UBR3, WDFY3

Column: mmc6.xlsx-TableS5-Unnamed_446
Caption: with increased granularity. We performed MEGENA on the transcriptomic data corresponding to each sex (**Tables S5**)  Table S5. Female ferrets: MEGENA network module composition, related to Figure 4
Genes (12): ARMC10, DSC1, DTD1, KATNA1, PCGF1, PPP1R7, PTPRA, RPH3AL, RPL13A, RPS11, SNRPN, WDR86

Column: mmc6.xlsx-TableS5-Unnamed_447
Caption: with increased granularity. We performed MEGENA on the transcriptomic data corresponding to each sex (**Tables S5**)  Table S5. Female ferrets: MEGENA network module composition, related to Figure 4
Genes (9): ATG7, BCL7C, CABLES2, ETFB, NDUFS6, NUP210L, PTN, ROMO1, RPS17

Column: mmc6.xlsx-TableS5-Unnamed_448
Caption: with increased granularity. We performed MEGENA on the transcriptomic data corresponding to each sex (**Tables S5**)  Table S5. Female ferrets: MEGENA network module composition, related to Figure 4
Genes (48): AAMDC, ARHGEF7, BEX3, C17orf58, COQ5, CWC27, DCTN3, DNAJC19, EEF1B2, EIF3H, FERMT1, GJD4, HDDC3, HINT2, KLF12, LRRN4, LSM2, LSM5, LSM8, MIX23, MYOM2, NDUFAB1, PIN4, POLR2I, PP2D1, PSMD6, PTRHD1, RAB28, RDH14, RPL15, RPL22L1, RPL24, RPL26, RPL27, RPL36A-HNRNPH2, RPS18, RPS25, RPS27A, RPS27L, RPS3A, SARNP, SCUBE2, SLC50A1, SMIM26, SNX2, TMEM65, TOMM7, WDR27

Column: mmc6.xlsx-TableS5-Unnamed_449
Caption: with increased granularity. We performed MEGENA on the transcriptomic data corresponding to each sex (**Tables S5**)  Table S5. Female ferrets: MEGENA network module composition, related to Figure 4
Genes (12): ATP5MC3, BOLA3, COMMD2, LRRC43, MED18, MRPL35, NDUFC1, PCBD1, PGAM2, PSMD7, SLC12A3, STK35

Column: mmc6.xlsx-TableS5-Unnamed_450
Caption: with increased granularity. We performed MEGENA on the transcriptomic data corresponding to each sex (**Tables S5**)  Table S5. Female ferrets: MEGENA network module composition, related to Figure 4
Genes (33): ABRACL, ALG5, ANP32B, BCKDHB, BTF3L4, C18orf21, DDX10, DNAJC21, DNAJC8, EIF2A, ELP4, ENOSF1, GTF2E1, HIBADH, HMGB1, HSPA14, METAP2, MTX2, NPM1, NUP54, OLA1, PCCA, PI4KB, PIBF1, POLR1F, RBBP5, RIDA, SEC16A, SLBP, SUCLA2, TEC, XRN2, ZNF277

Column: mmc6.xlsx-TableS5-Unnamed_451
Caption: with increased granularity. We performed MEGENA on the transcriptomic data corresponding to each sex (**Tables S5**)  Table S5. Female ferrets: MEGENA network module composition, related to Figure 4
Genes (21): CCDC22, EMC9, ERBIN, IRF8, LRRC63, MAPK1IP1L, MRM1, NOP53, OGFRL1, PCK2, PPM1G, PSMC5, RBM15B, RPL3, RPL7A, SERGEF, SPINT2, SURF1, TBL3, ZHX1, ZNF408

Column: mmc6.xlsx-TableS5-Unnamed_452
Caption: with increased granularity. We performed MEGENA on the transcriptomic data corresponding to each sex (**Tables S5**)  Table S5. Female ferrets: MEGENA network module composition, related to Figure 4
Genes (49): AKAP13, AKIP1, APIP, APLF, ARIH1, ATP10D, ATXN7L3, BAZ2A, BMPR2, CAMLG, CBL, CNOT6L, DENR, DIP2B, DIPK1B, ERC1, EXOSC9, GCNT7, GLRX3, GPATCH8, HIVEP1, IAH1, IPMK, KDM5A, MARF1, MARK2, MED13L, MRPL13, MRPL3, MRRF, PAG1, PANK1, PKNOX1, PLEKHG5, POLR2G, POP7, PRDM2, PVR, R3HDM2, RASAL2, RIOX2, RNF111, SIK3, TRPS1, TUBA1A, UBR4, UBR5, UNC119B, UPF1

Column: mmc6.xlsx-TableS5-Unnamed_453
Caption: with increased granularity. We performed MEGENA on the transcriptomic data corresponding to each sex (**Tables S5**)  Table S5. Female ferrets: MEGENA network module composition, related to Figure 4
Genes (18): BTBD7, COMMD10, CREBBP, CRYL1, CYREN, EP300, FH, ITPA, KAT6A, KLHL7, MRPL43, PCCB, PDCD2, PDE6D, STK16, TET3, WDR70, ZNHIT3

Column: mmc6.xlsx-TableS5-Unnamed_454
Caption: with increased granularity. We performed MEGENA on the transcriptomic data corresponding to each sex (**Tables S5**)  Table S5. Female ferrets: MEGENA network module composition, related to Figure 4
Genes (19): AGO4, ATF7, CLCN5, EMSY, GRPR, KDM7A, KLHDC10, LARP1, MAP4, PANK2, PYM1, STMN2, TAOK1, TNKS, TRIM24, TTLL5, USF3, USP24, WASF2

Column: mmc6.xlsx-TableS5-Unnamed_455
Caption: with increased granularity. We performed MEGENA on the transcriptomic data corresponding to each sex (**Tables S5**)  Table S5. Female ferrets: MEGENA network module composition, related to Figure 4
Genes (16): ASXL2, ATXN1L, CDK6, CRAMP1, ELK4, FAM168B, GARRE1, INO80D, LCOR, MAP3K2, NR2C2, PHC3, RFESD, TNRC6B, ZBTB20, ZNF518B

Column: mmc6.xlsx-TableS5-Unnamed_456
Caption: with increased granularity. We performed MEGENA on the transcriptomic data corresponding to each sex (**Tables S5**)  Table S5. Female ferrets: MEGENA network module composition, related to Figure 4
Genes (25): AIMP1, APEX1, CCT2, CCT8, CEP104, COPS4, COPS5, CSTF3, GFM1, KRT10, KSR1, MAGOH, MRPS23, NARS1, NUDCD2, NUTF2, RARS1, RHNO1, RPA3, RSRC1, SLC22A5, SLC25A32, SNRPF, SSBP1, WASHC3

Column: mmc6.xlsx-TableS5-Unnamed_457
Caption: with increased granularity. We performed MEGENA on the transcriptomic data corresponding to each sex (**Tables S5**)  Table S5. Female ferrets: MEGENA network module composition, related to Figure 4
Genes (12): DTWD1, EIF2S1, FNBP1, FYCO1, KGD4, NAA20, RFX1, RSL24D1, SFSWAP, UCHL3, UTP11, ZMPSTE24

Column: mmc6.xlsx-TableS5-Unnamed_458
Caption: with increased granularity. We performed MEGENA on the transcriptomic data corresponding to each sex (**Tables S5**)  Table S5. Female ferrets: MEGENA network module composition, related to Figure 4
Genes (13): BCL7B, CHCHD6, DDX28, GRHPR, METTL22, NANS, PPIB, PSMA7, RAN, RPN1, SACM1L, UAP1, ZNF79

Column: mmc6.xlsx-TableS5-Unnamed_459
Caption: with increased granularity. We performed MEGENA on the transcriptomic data corresponding to each sex (**Tables S5**)  Table S5. Female ferrets: MEGENA network module composition, related to Figure 4
Genes (11): ANAPC11, EIF3K, MOB2, NHEJ1, RPLP0, RPS7, RPS8, SNRPD2, STARD10, USE1, ZFAND2B

Column: mmc6.xlsx-TableS5-Unnamed_460
Caption: with increased granularity. We performed MEGENA on the transcriptomic data corresponding to each sex (**Tables S5**)  Table S5. Female ferrets: MEGENA network module composition, related to Figure 4
Genes (43): ACVRL1, ASIC1, BPI, C1QB, CCDC141, CENPH, CERCAM, CES2, CLCN7, CPVL, EMC4, EZH2, FN1, HEXB, HTR7, LEPROTL1, LRP8, M6PR, MACROH2A1, MITF, MPEG1, MRAS, MYL11, NACC2, NAGK, NR1H3, PITPNA, PM20D2, PTPRO, PYCARD, RNF217, RRAS, SESTD1, SLC37A2, SLC66A1, SMPDL3A, SNX33, ST3GAL5, SYNDIG1L, TMEM263, TPP1, TTLL8, ZNF583

Column: mmc6.xlsx-TableS5-Unnamed_461
Caption: with increased granularity. We performed MEGENA on the transcriptomic data corresponding to each sex (**Tables S5**)  Table S5. Female ferrets: MEGENA network module composition, related to Figure 4
Genes (22): AIFM2, ATP13A2, BTG2, C1QC, CHD5, CLMP, CREB3, DNAH7, ELOVL1, FAM171A1, L3MBTL4, MAP3K11, MATCAP2, MATK, PDE8B, PDS5B, PPIF, RYR1, SLC11A1, TMEM37, YIF1A, ZKSCAN5

Column: mmc6.xlsx-TableS5-Unnamed_462
Caption: with increased granularity. We performed MEGENA on the transcriptomic data corresponding to each sex (**Tables S5**)  Table S5. Female ferrets: MEGENA network module composition, related to Figure 4
Genes (16): AHDC1, ANKRD13D, CBX2, CXXC5, DCAF15, E2F6, EGR3, GRAMD4, KLC3, MON1A, PBXIP1, SCAMP4, SLC25A25, TCF3, TMEM132A, UNG

Column: mmc6.xlsx-TableS5-Unnamed_463
Caption: with increased granularity. We performed MEGENA on the transcriptomic data corresponding to each sex (**Tables S5**)  Table S5. Female ferrets: MEGENA network module composition, related to Figure 4
Genes (55): AP3S2, ATAD1, CASTOR1, CASZ1, CCDC40, CGAS, CMPK2, DCBLD2, DPEP1, DTNBP1, DTX3L, DUSP5, DYM, EIF2AK2, FAM184A, FCHSD2, GPBP1L1, HERC5, HEXD, IDO1, IFI44, IFI44L, IFIH1, IFIT5, KCNJ11, LARGE1, MOV10, MPPE1, MS4A7, NMI, OAS1, PARP12, PIK3AP1, PRPF3, RGS11, SHFL, SLC22A7, ST8SIA6, STAT1, STAT5A, STOML1, SYNJ2BP, TBC1D16, TDRD7, TMED8, TNFAIP6, TNIP3, TTC9C, VMA22, VWA5B2, YAF2, ZCCHC2, ZNF512B, ZNF597, ZNRF1

Column: mmc6.xlsx-TableS5-Unnamed_464
Caption: with increased granularity. We performed MEGENA on the transcriptomic data corresponding to each sex (**Tables S5**)  Table S5. Female ferrets: MEGENA network module composition, related to Figure 4
Genes (125): ABLIM2, ACER2, ACKR5, ACTG1, ADAMTS12, APBA1, ARHGAP28, ARHGEF28, ATP7B, AVIL, BCAT2, BCL2L10, C16orf89, CACNG6, CALD1, CAPN5, CCDC158, CCL14, CD109, CD36, CD9, CDH5, CHDH, CLEC1B, CLU, DCAF5, DENND1B, DENND2B, DPYS, DRG1, ECM1, EFCAB3, EGF, ENPP6, EPDR1, ESAM, F9, FAM13C, FBXO40, FHOD3, GABBR2, GCHFR, GDE1, GNAZ, GP6, GUCY1B1, HK1, HLF, HPSE, HSD17B7, IFT20, IRAG1, ISCU, JAM3, KCNAB1, KCNJ5, KCNMB1, KDSR, KIF17, KRT78, LRRC8D, MAML2, MAPK6, MCFD2, MEIS1, MMP19, MPL, MRPS28, MSL3, MTA3, MYL9, MYLK, NCK2, NECAB3, NPAS4, ORMDL3, P2RX1, PBX1, PDE3B, PDGFD, PEBP1, PECAM1, PLXNB3, PPBP, PRKG1, PYGM, QSOX1, RAB11B, RBMX2, RDH16, REEP2, REM1, RGR, RGS6, RHAG, RUFY2, SERPINF2, SH3BGR, SLA, SLC14A1, SLC22A16, SLC25A33, SLC67A1, SNCAIP, STX18, SYT16, SYTL4, TAC3, TACC1, TFPI, TGFB1I1, TIGD2, TIMM8A, TSPAN9, TUBA8, UROS, USP38, VCL, VPREB3, VSIG10, VSTM2A, XPA, ZDHHC19, ZER1, ZNF512

Column: mmc6.xlsx-TableS5-Unnamed_465
Caption: with increased granularity. We performed MEGENA on the transcriptomic data corresponding to each sex (**Tables S5**)  Table S5. Female ferrets: MEGENA network module composition, related to Figure 4
Genes (95): ADAM9, ATAD2, ATM, B3GNT5, BANK1, BTLA, CCDC181, CCDC25, CD200, CDADC1, CEBPG, CEP192, COIL, CTPS2, CYP2R1, DCBLD1, DDX52, DLG1, DNAH6, DZIP3, ENPP1, EXOSC1, FAM161A, FAM81A, FBXO22, FER1L5, GPALPP1, GPR157, IFITM5, IPO11, IQCB1, KCTD3, LAMTOR1, LANCL1, MAP3K1, MCM8, MEF2C, METAP1D, MIOS, MIS18BP1, MORN3, MSH2, MTERF1, MTERF2, MYEF2, NAA16, NDC1, NFE2L3, NUP133, NUP155, OCLN, PCOLCE2, PDK1, PDSS1, PLEKHA5, PPM1K, PPP1R12C, PPP3CB, PSAT1, RAB11FIP5, RALGAPA1, RASGRP3, RINT1, RRAGB, S100PBP, SAAL1, SCNN1A, SEC22A, SLC24A5, SMARCAD1, SNAPC3, SPATA31H1, SPICE1, SRPK1, TBC1D4, TBCB, TC2N, THNSL1, TMEM184B, TMEM216, TNFRSF11A, TRPM7, ULK4, UNC13C, WDR76, YARS2, ZCCHC4, ZCCHC7, ZMYM1, ZNF180, ZNF354C, ZNF436, ZNF502, ZNF639, ZNF793

Column: mmc6.xlsx-TableS5-Unnamed_466
Caption: with increased granularity. We performed MEGENA on the transcriptomic data corresponding to each sex (**Tables S5**)  Table S5. Female ferrets: MEGENA network module composition, related to Figure 4
Genes (18): DCUN1D2, GPR107, IFNAR2, KIAA1191, KIF1B, KIF24, MCU, MEGF9, MXD1, NOTCH2, PAAF1, RNF24, RUNX2, TRAF6, TUFT1, XRCC2, ZNF217, ZNF274

Column: mmc6.xlsx-TableS5-Unnamed_467
Caption: with increased granularity. We performed MEGENA on the transcriptomic data corresponding to each sex (**Tables S5**)  Table S5. Female ferrets: MEGENA network module composition, related to Figure 4
Genes (12): AGO4, CLCN5, EMSY, GRPR, KDM7A, KLHDC10, TAOK1, TRIM24, TTLL5, USF3, USP24, WASF2

Column: mmc6.xlsx-TableS5-Unnamed_468
Caption: with increased granularity. We performed MEGENA on the transcriptomic data corresponding to each sex (**Tables S5**)  Table S5. Female ferrets: MEGENA network module composition, related to Figure 4
Genes (10): AHDC1, CXXC5, DCAF15, E2F6, EGR3, KLC3, MON1A, SCAMP4, TCF3, TMEM132A

Column: mmc6.xlsx-TableS5-Unnamed_469
Caption: with increased granularity. We performed MEGENA on the transcriptomic data corresponding to each sex (**Tables S5**)  Table S5. Female ferrets: MEGENA network module composition, related to Figure 4
Genes (95): ABLIM2, ACER2, ACKR5, ACTG1, APBA1, ARHGAP28, ARHGEF28, ATP7B, AVIL, BCAT2, BCL2L10, C16orf89, CALD1, CAPN5, CCDC158, CCL14, CD36, CD9, CDH5, CLU, DCAF5, DENND1B, DENND2B, DPYS, ECM1, EFCAB3, EGF, ENPP6, EPDR1, ESAM, FAM13C, FBXO40, FHOD3, GABBR2, GCHFR, GDE1, GNAZ, GP6, GUCY1B1, HK1, HLF, HSD17B7, IFT20, IRAG1, JAM3, KCNAB1, KCNMB1, KDSR, KIF17, KRT78, MAML2, MAPK6, MCFD2, MEIS1, MMP19, MPL, MRPS28, MTA3, MYL9, MYLK, NCK2, NECAB3, NPAS4, ORMDL3, P2RX1, PBX1, PDE3B, PEBP1, PPBP, PYGM, QSOX1, RAB11B, RDH16, REEP2, REM1, SH3BGR, SLA, SLC25A33, SLC67A1, SNCAIP, SYTL4, TAC3, TACC1, TGFB1I1, TSPAN9, TUBA8, UROS, VCL, VPREB3, VSIG10, VSTM2A, XPA, ZDHHC19, ZER1, ZNF512

Column: mmc6.xlsx-TableS5-Unnamed_470
Caption: with increased granularity. We performed MEGENA on the transcriptomic data corresponding to each sex (**Tables S5**)  Table S5. Female ferrets: MEGENA network module composition, related to Figure 4
Genes (87): ADAM9, ATAD2, ATM, B3GNT5, BANK1, BTLA, CCDC181, CCDC25, CD200, CDADC1, CEBPG, CEP192, COIL, CTPS2, CYP2R1, DCBLD1, DLG1, DNAH6, DZIP3, ENPP1, EXOSC1, FAM161A, FAM81A, FBXO22, FER1L5, GPALPP1, GPR157, IFITM5, IQCB1, KCTD3, LAMTOR1, LANCL1, MAP3K1, MCM8, MEF2C, METAP1D, MIOS, MIS18BP1, MORN3, MSH2, MTERF1, MTERF2, MYEF2, NAA16, NDC1, NFE2L3, NUP133, NUP155, OCLN, PCOLCE2, PDK1, PDSS1, PLEKHA5, PPM1K, PPP1R12C, PPP3CB, PSAT1, RAB11FIP5, RALGAPA1, RASGRP3, RINT1, RRAGB, S100PBP, SAAL1, SCNN1A, SMARCAD1, SNAPC3, SPATA31H1, SPICE1, SRPK1, TBC1D4, TC2N, THNSL1, TMEM184B, TMEM216, TNFRSF11A, TRPM7, ULK4, UNC13C, YARS2, ZCCHC4, ZCCHC7, ZMYM1, ZNF180, ZNF436, ZNF502, ZNF793
